Paper: PMC10530795
Gene lists read by software from the paper's tables and supplementary files (Rummagene). Names were converted to human gene symbols, whatever the organism studied; row order is not kept.

Column: genes-14-01694.nxml--Gene
Caption: quantitative PCR using TaqMan™ Universal PCR Master Mix II with UNG and TaqMan™ assays (**Table 2**)  Aquaporins and corresponding housekeeping gene-specific probes used for RT-qPCRAQP1AQP3AQP5AQP9Housekeeping GeneACTB
Genes (5): ACTB, AQP1, AQP3, AQP5, AQP9
